Paper: PMC8442767
Gene lists read by software from the paper's tables and supplementary files (Rummagene). Names were converted to human gene symbols, whatever the organism studied; row order is not kept.

Column: fgene-12-728333.nxml--Gene_name
Caption: We select the top 10 genes and list their gene ID and name in **Table 1**  Top 10 genes predicted associated with ischemic strokeDCXRP2RX2PNPLA2KCNJ10LFNGTUBB4AFGFR3ATRIPACSL4COG6
Genes (10): ACSL4, ATRIP, COG6, DCXR, FGFR3, KCNJ10, LFNG, P2RX2, PNPLA2, TUBB4A
